Paper: PMC10823279
Source: Rummagene, which extracts columns of genes from supplementary tables. Genes are given as human symbols even where the study used another organism, and not in the table's order.

Column: CAS-115-283-s001.xlsx-Table_S5-Table_S5_List_of_188_genes_particularly_up-regulated_by_AR_in_AILNCaP14_cells
Genes (163): AAK1, ACAP1, ACLY, ACYP1, ADAM12, AKAP5, ALDH3A2, ANKRD37, AP4E1, APLP2, APOBEC3B, ARFGEF1, ASGR1, ASPM, ATP11C, BACE2, BBS7, BCL11B, BHLHE40, BRCA2, BTG3, BUB1, C17orf58, C21orf58, CAMSAP1, CAPN5, CCDC18, CCDC74A, CCSAP, CDC25C, CDCA3, CENPE, CENPW, CEP120, CHSY1, CKAP2L, CKS1B, CLIP1, COL3A1, CORO2A, CREB3L1, CRYAB, CTXN1, CYP4F8, DHFR, DHRS3, DHTKD1, DOCK7, DOT1L, DSEL, EGLN2, ELAVL2, EMP3, EPN1, ESPL1, EZR, F2R, FAAH, FANCC, G2E3, GAS2L3, GDF15, GPC3, H1-10, H2BC15, H4C3, HECTD4, HES2, HMGB3, HMOX1, HPS3, HSD17B11, HSP90B1, HYAL1, IGSF21, KCND3, KCNQ2, KIF2C, LDHB, LIN7B, LPL, LYN, MACROD1, MAFG, MAP2K1, MAPK8IP2, MDK, MEX3D, MICAL1, MINDY4, MIS18BP1, MKNK2, MYBL1, NCOR2, NEK2, NETO2, NEURL1B, NFIB, NPPC, NR3C2, NR4A1, NUSAP1, PACS1, PASK, PBK, PER2, PER3, PGLYRP2, PHF6, POC1A, PPP1R14C, PRC1, PRSS27, PYGL, R3HDM1, RAB11FIP2, RAB20, RAD54B, RASGRP1, RFC4, RIPK4, RMC1, RNF103, RNF103-CHMP3, ROBO3, RPS6KA5, SELENOP, SESN3, SLC2A12, SMC1A, SMIM10L2B, SP8, SPAG5, SPINT3, SPIRE1, SPRY1, STRN4, SYCE2, SYT17, TBKBP1, TBPL1, TIFA, TIMELESS, TLN2, TNIP1, TOP2A, TRIM2, TRIP10, TROAP, TSC22D3, TTC39C, TXNDC16, UBALD2, UBE2C, UGT2B15, UGT2B17, ULK2, UNC80, VSTM2L, WDR44, WIZ, WWOX, ZBTB39

Column: CAS-115-283-s001.xlsx-Table_S5-Unnamed_1
Genes (169): AAK1, ACAP1, ACLY, ACYP1, ADAM12, AKAP5, ALDH3A2, ANKRD37, AP4E1, APLP2, APOBEC3B, ARFGEF1, ASGR1, ASPM, ATP11C, BACE2, BBS7, BCL11B, BHLHE40, BRCA2, BTG3, BUB1, C17orf58, C21orf58, CAMSAP1, CAPN5, CCDC163, CCDC18, CCDC74A, CCSAP, CDC25C, CDCA3, CENPE, CENPW, CEP120, CHSY1, CKAP2L, CKS1B, CLIP1, COL3A1, CORO2A, CREB3L1, CRYAB, CTXN1, CYP4F8, DHFR, DHRS3, DHTKD1, DOCK7, DOT1L, DSEL, EGLN2, ELAVL2, EMP3, EPN1, ESPL1, EZR, F2R, FAAH, FANCC, G2E3, GAS2L3, GDF15, GPC3, H1-10, H2BC15, H4C1, H4C2, H4C3, H4C5, HECTD4, HES2, HMGB3, HMOX1, HPS3, HSD17B11, HSP90B1, HYAL1, IGSF21, KCND3, KCNQ2, KIF2C, LDHB, LIN7B, LPL, LYN, MACROD1, MAFG, MAP2K1, MAPK8IP2, MDK, MEX3D, MICAL1, MINDY4, MIS18BP1, MKNK2, MYBL1, NCOR2, NEK2, NETO2, NEURL1B, NFIB, NOMO2, NPPC, NR3C2, NR4A1, NUSAP1, PACS1, PASK, PBK, PER2, PER3, PGLYRP2, PHF6, POC1A, PPP1R14C, PRC1, PRSS27, PYGL, R3HDM1, RAB11FIP2, RAB20, RAD54B, RASGRP1, RDM1, RFC4, RIPK4, RMC1, RNF103, RNF103-CHMP3, ROBO3, RPS6KA5, SELENOP, SESN3, SLC2A12, SMC1A, SP8, SPAG5, SPECC1L, SPINT3, SPIRE1, SPRY1, STRN4, SYCE2, SYT17, TBKBP1, TBPL1, TIFA, TIMELESS, TLN2, TNIP1, TOP2A, TRIM2, TRIP10, TROAP, TSC22D3, TTC39C, TXNDC16, UBALD2, UBE2C, UGT2B15, UGT2B17, ULK2, UNC80, VSTM2L, WDR44, WIZ, WWOX, ZBTB39

Column: CAS-115-283-s001.xlsx-Table_S6-Table_S6_List_of_182_genes_particularly_down-regulated_by_AR_in_AILNCaP14_cells
Genes (149): ABCA12, ABHD10, ADCYAP1, ADRA2A, APOL2, APOL6, ARGLU1, ATP13A4, B4GALT4, BTN3A3, CA9, CABP4, CAPG, CASP4, CASP8, CCDC85A, CDK14, CEMIP2, CGN, CILK1, CLN5, CLSTN2, CMPK1, CPNE4, CRISP3, CRYZ, CTC1, DBNDD2, DENND5A, DNAAF10, DNAJB4, EFNB2, EID1, EPO, ERN1, ESRRG, ETS2, FAM107B, FAM111B, FAM3D, FANCD2OS, FAXDC2, FBXO9, FDX1, FKBP1C, FOS, FOXQ1, GBP2, GLYATL2, GLYATL3, GOLIM4, GPNMB, GSK3B, GSTA2, GSTA4, HOXC8, HSD3B1, IFT20, IFT46, IKZF3, INTS9, JAG1, KCNC4, KCNK5, KHDRBS3, KLF7, LPCAT4, LPXN, LRIG3, LYSMD3, MAB21L3, MAP2, MAT2A, MID1IP1, MINDY3, MKRN2, MRPS31, MSRB1, MUCL1, NCDN, NET1, NFKB1, NFKBIZ, NOVA1, NSFL1C, NXNL2, ODAM, OGT, OPHN1, OR51E1, PAK1, PALMD, PAX1, PDLIM3, PIGR, PISD, PLPP3, POLR3G, PPFIA2, PRKCA, PRR16, PTK7, PTPN13, RAB27B, RASL11A, RBM4B, RBM7, RELL1, RETSAT, REXO2, RFFL, RGS17, RSL24D1, SCGN, SCPEP1, SDCBP, SELENOT, SEMG1, SERHL2, SGK2, SHH, SIRAL1, SLC17A4, SLPI, SLURP1, STXBP6, SUPT4H1, TAF9B, TCEAL1, TCTA, TFAP2C, TMEM138, TMEM14A, TMEM150A, TMEM175, TMEM74, TMEM74B, TMEM9B, TOX3, TSPAN14, TSPAN7, TSPAN8, TWSG1, UBL3, UGCG, ZFHX4, ZNF14, ZNF410, ZNF503

Column: CAS-115-283-s001.xlsx-Table_S6-Unnamed_1
Genes (151): ABCA12, ABHD10, ADCYAP1, ADRA2A, APOL2, APOL6, ARGLU1, ATP13A4, B4GALT4, BTN3A3, CA9, CABP4, CAPG, CASP4, CASP8, CCDC85A, CDK14, CEMIP2, CGN, CILK1, CLN5, CLSTN2, CMPK1, CPNE4, CRISP3, CRYZ, CTC1, DACH1, DBNDD2, DCAF5, DENND5A, DNAAF10, DNAJB4, EFNB2, EID1, EPO, ERN1, ESRRG, ETS2, FAM107B, FAM111B, FAM3D, FANCD2OS, FAXDC2, FBXO9, FDX1, FKBP1C, FOS, FOXQ1, GBP2, GLYATL2, GLYATL3, GOLIM4, GPNMB, GSK3B, GSTA2, GSTA4, HOXC8, HSD3B1, IFT20, IFT46, IKZF3, INTS9, JAG1, KCNC4, KCNK5, KHDRBS3, KLF7, LPCAT4, LPXN, LRIG3, LYSMD3, MAB21L3, MAP2, MAT2A, MID1IP1, MINDY3, MKRN2, MRPS31, MSRB1, MUCL1, NCDN, NET1, NFKB1, NFKBIZ, NOVA1, NSFL1C, NXNL2, ODAM, OGT, OPHN1, OR51E1, PAK1, PALMD, PAX1, PDLIM3, PIGR, PISD, PLPP3, POLR3G, PPFIA2, PRKCA, PRR16, PTK7, PTPN13, RAB27B, RASL11A, RBM4B, RBM7, RELL1, RETSAT, REXO2, RFFL, RGS17, RSL24D1, SCGN, SCPEP1, SDCBP, SELENOT, SEMG1, SERHL2, SGK2, SHH, SIRAL1, SLC17A4, SLPI, SLURP1, STXBP6, SUPT4H1, TAF9B, TCEAL1, TCTA, TFAP2C, TMEM138, TMEM14A, TMEM150A, TMEM175, TMEM74, TMEM74B, TMEM9B, TOX3, TSPAN14, TSPAN7, TSPAN8, TWSG1, UBL3, UGCG, ZFHX4, ZNF14, ZNF410, ZNF503
